Paper: PMC9202892
Gene lists read by software from the paper's tables and supplementary files (Rummagene). Names were converted to human gene symbols, whatever the organism studied; row order is not kept.

Column: pone.0269792.s010.xlsx-UR_CD_P_vs_NP-2000-2020_QIAGEN_All_rights_reserved
Caption: to be activated by pregnancy in both rat strains (Fig 3E and 3F, and **S5 Table**)  Pregnancy-induced canonical pathways and upstream regulators.(XLSX)  Click here for additional data file
Genes (337): ACKR2 ACO1 ADAM12 AHR APOE APP AREG ARF6 ATF3 ATXN3 B4GALNT1 BAK1 BAMBI BAX BCL11B BCL6 BDNF BIRC5 BLM BMAL1 BNIP3L BRD2 BTK C3AR1 C5AR1 CASP8 CAT CCL2 CCR2 CD14 CD28 CD69 CDK5R1 CDKN1A CEBPA CEBPB CEBPD CFLAR CGAS CHGA CHUK CLCF1 CLEC12A CLOCK CLU CNOT7 COPA CREB1 CREBBP CRY1 CRY2 CSF1 CSF2 CSF3 CTH CTSG CX3CL1 CXCL1 DCAF1 DDI2 DDIT3 DGKA DNASE2 DRD2 DUSP1 EFNA1 EFNA2 EHMT1 EIF2AK2 ELAVL1 ELN EP300 ESR1 EWSR1 EZH2 FABP4 FABP5 FADD FANCC FBLN2 FGF1 FOS FOXM1 FSCN1 FZD9 GAPDH GAS6 GATA2 GHSR GNA15 GNRH1 GPER1 GPR37 GRB10 GSTP1 HCAR2 HDAC11 HEPH HGF HNF1A HRAS HRG IFIH1 IFIT2 IFNA10 IFNA14 IFNA16 IFNA17 IFNA2 IFNA21 IFNA4 IFNA5 IFNA6 IFNA7 IFNA8 IFNAR1 IFNAR2 IFNB1 IFNE IFNG IFNGR1 IFNK IFNL1 IFNL3 IFNL4 IFNLR1 IGF1 IGFBP3 IKBKB IKBKG IKZF1 IKZF3 IL10 IL10RA IL10RB IL11 IL12A IL12B IL13 IL17A IL1A IL1B IL1R1 IL1RN IL21 IL27 IL32 IL4 IL4R IL6 IL6R INHA INSR IRF1 IRF2 IRF3 IRF4 IRF5 IRF6 IRF7 IRF8 IRF9 ISG15 ITGA4 JAK1 JUN KRAS LCOR LDLR LIF LIPE LTB4R LYZ MALT1 MAP3K7 MAPK1 MAPKAPK2 MAS1 MAVS MEFV MET MSC MUC1 MXD1 MYC MYD88 NCOA2 NCOR2 NDFIP1 NEK7 NELFA NFAT5 NFATC2 NFKBIA NFYA NGLY1 NKX2-3 NPAS2 NPC1 NPY NR1D1 NR1D2 NR1H3 NR3C2 NRAS OPA1 ORMDL3 OSM OSMR PAF1 PARP1 PARP9 PBRM1 PDCD1 PDLIM2 PELP1 PER1 PER2 PIK3R1 PIK3R2 PLA2G2D PLAU PML PNPLA8 PNPT1 POU2AF1 PPARA PPARD PPARG PPP3R1 PRAME PRDM16 PRKAA1 PRL PSEN1 PSEN2 PSMB11 PTGER4 PTGS2 PTH PTPN22 RAG1 RARA RC3H1 RELA RHO RIGI RNASEH2A RNASEH2B RNASEL RORA RORC RPSA RUNX1 RXRA RXRB S100A8 S100A9 S1PR3 SAA1 SAMSN1 SASH1 SATB1 SCGB3A2 SELP SFTPA1 SGPL1 SIRT1 SMARCA4 SMOC2 SNCA SOAT1 SOCS1 SOCS3 SOCS6 SP1 SP110 SP3 SPARC SPI1 SPIN1 SPINDOC SPRY1 SS18 ST8SIA1 STAT1 STAT2 STAT3 STAT5B STAT6 STING1 STK40 SUMO2 SUMO3 TAB1 TAP1 TBK1 TCF3 TCL1A TERT TFRC TGFB1 TGM2 TICAM1 TLR3 TLR4 TLR7 TLR9 TNF TNFRSF1B TNFSF10 TNK1 TP53 TPM3 TRAF3IP2 TREM1 TREX1 TRIM21 TRIM24 TRPS1 UACA UBA7 UBE2I UCP1 URI1 USP18 USP22 VCAN VDR VIP VTN XDH YY1 ZBED2 ZBP1 ZBTB17 ZEB1

Column: pone.0269792.s010.xlsx-UR_BN_P_vs_NP-2000-2020_QIAGEN_All_rights_reserved
Caption: to be activated by pregnancy in both rat strains (Fig 3E and 3F, and **S5 Table**)  Pregnancy-induced canonical pathways and upstream regulators.(XLSX)  Click here for additional data file
Genes (380): ABCA1 ACKR2 AGT AIMP2 ANKRD17 APOE APP AREG ATF3 ATP7B ATXN3 B2M B4GALNT1 BCL6 BLM BMP6 BNIP3L BRCA1 BTK CCND1 CD40 CD40LG CD70 CDK4 CDKN1A CEBPA CEBPB CFLAR CFTR CGAS CHUK CIC CISH CLEC11A CLEC12A CNOT7 COPA CREB1 CREBBP CREM CSF1 CSF2 CSF3 CTNNBIP1 CX3CL1 CYLD CYP3A4 DBI DIABLO DLX4 DNASE2 DOCK8 DUSP1 DYSF E2F1 E2F4 E2F6 EBI3 EFNA1 EFNA3 EFNA4 EFNA5 EGF EGR1 EIF2AK2 EIF4E ELAVL1 ELK4 EP300 EPAS1 EPHB1 ERBB2 ERBB3 ESR1 ETS1 ETS2 F2RL1 FABP5 FADD FAS FCER1G FGF2 FGF23 FGF8 FLT3 FOXM1 FOXO1 FOXO4 FOXP3 FUT8 FZD9 GAPDH GBX2 GC GFI1 GNA14 GNAQ GON4L HDAC11 HDAC3 HDC HGF HLA-A HMGB1 HNF1A HRAS HTT IAPP ID2 ID3 IFI16 IFIH1 IFIT2 IFNA10 IFNA14 IFNA16 IFNA17 IFNA2 IFNA21 IFNA4 IFNA5 IFNA6 IFNA7 IFNA8 IFNAR1 IFNAR2 IFNB1 IFNE IFNG IFNK IFNL1 IFNL2 IFNL3 IFNL4 IFNLR1 IFT88 IGF1 IGF2 IKBKB IKBKE IKBKG IKZF2 IKZF3 IL10 IL10RA IL10RB IL15 IL1A IL1B IL1RN IL2 IL21 IL24 IL27 IL2RG IL3 IL4 IL4R IL5 IL6 INSIG1 INSR IRAK4 IRF1 IRF2 IRF3 IRF4 IRF5 IRF7 IRF8 IRF9 ISG15 ITGB6 JAK1 JAK2 JUN JUNB KDM1A KDM5B KDM6B KIF3A KIT KRAS L1CAM LAMC1 LDLR LGALS1 LLGL2 LMNB1 MAF MAP2K1 MAP2K5 MAP2K6 MAP3K1 MAP3K7 MAPK1 MAPK14 MAPK3 MAPK7 MAPKAP1 MAVS MBD1 MBD2 MC1R MECP2 MFSD2A MGAT3 MITF MKNK2 MLST8 MSC MXD1 MYBL2 MYC MYD88 MYOD1 N4BP1 NCOA2 NCOR2 NELFA NFATC2 NFKB1 NFKBIA NGFR NGLY1 NKX2-3 NKX6-1 NLRC5 NLRX1 NMU NOS2 NPC1 NPPB NR1H2 NR1H3 NR4A1 NRAS NRG1 NSUN6 NUMB NUPR1 OGA ORMDL3 OSM OSMR PAF1 PARP1 PARP9 PBRM1 PDCD1 PDE3B PDE8A PDLIM2 PIK3CG PIK3R1 PIK3R2 PLAU PLTP PML PNPLA1 PNPT1 POMC POR POU2AF1 POU3F1 POU5F1 PPARA PPARD PPP2R5C PRDM16 PRKAA1 PRKAR2B PRKCD PRL PROC PROM1 PSEN2 PSMB9 PTGER2 PTGER4 PTK2 RABL6 RAC2 RAG1 RAPGEF3 RARA RARB RC3H1 REL RELA RETN RIGI RNASEH2A RNASEH2B RNASEL ROR1 RPSA RPTOR RUNX1 RXRA RXRB S100A8 S100A9 SAMSN1 SART1 SASH1 SCAP SFTPA1 SGPL1 SH3TC2 SIRT1 SIRT2 SMAD6 SMARCB1 SMARCE1 SNCA SOAT1 SOCS1 SOCS3 SP110 SPHK1 SPI1 SPIB SPRY4 SREBF1 SREBF2 STAT1 STAT2 STAT3 STAT4 STAT5A STAT6 STING1 SUMO2 SUMO3 SYVN1 TAB1 TAP1 TAPBP TBK1 TBX2 TCF3 TCF4 TCL1A TERT TET2 TGFB1 TGM2 THRB TICAM1 TLR3 TLR4 TLR7 TLR9 TNF TNFRSF8 TNFSF10 TNFSF15 TNK1 TP53 TRAF3 TREM1 TREX1 TRIM24 TSC22D3 TSLP UBA7 UCHL1 UCP1 ULBP1 USP18 VCAN VDR VLDLR YY1 ZBED2 ZBTB17 ZC3H12C ZMIZ1 ZNF395

Column: pone.0269792.s011.xlsx-UR_BN-CD_at_P18-2000-2020_QIAGEN_All_rights_reserved
Caption: identified different canonical pathways at non-pregnancy compared to pregnancy (Fig 4C and 4D, and **S6 Table**)  Rat strain-dependent canonical pathways and upstream regulators.(XLSX)  Click here for additional data file
Genes (778): ABCA1 ABCB6 ACER3 ACOX1 ACSL5 ACTN4 ACVR1B ACVR1C ACVR2B ACVRL1 ADA ADAM19 ADAMTS18 ADAMTS9 ADCYAP1 ADCYAP1R1 ADD1 ADD3 ADGRF5 ADORA2A ADRA1A ADRA1B ADRB3 AFP AGT AGTRAP AHR AHRR AIP AIPL1 AKT1 AKT2 ALDH1A2 ALDH2 ALOX5 AMH ANGPT2 ANKRD17 ANKS1A AP1M1 APC APEX1 APOE APP AR ARHGEF17 ARHGEF28 ARL6IP5 ARMC10 ARMCX3 ARTN ASGR1 ASIP ATF1 ATF4 ATG5 ATG7 ATIC ATM ATP1A1 ATP6V0A2 ATP7B ATP8B1 AURKB B2M BAG1 BAG6 BAX BCAN BCL2L1 BCL6 BICC1 BLM BMP7 BRCA1 BRCA2 BRD2 BRD7 BTBD7 C1QA C5 CABLES1 CALCR CAMK2G CAMK4 CAMP CARM1 CAT CCL5 CCN5 CCNA2 CCNE1 CCNI CCR1 CCT5 CD24 CD40 CD40LG CD44 CD99 CDCA7L CDH2 CDK19 CDK2 CDK5 CDK9 CDKL2 CDKN1B CDKN2A CDKN2B CDT1 CEBPA CEBPB CEBPD CEBPE CELA1 CELF1 CGGBP1 CHADL CHD4 CHI3L1 CHRM1 CHRM3 CHST11 CHUK CIITA CLEC4G CLOCK CLTA CLTB CLTC CNGA2 CNTF COL1A2 COP1 CPEB1 CPEB2 CREB1 CREBBP CREM CRY1 CRY2 CSF1 CSF1R CSF2 CSF2RA CSF3 CSK CTBP1 CTNNB1 CTNNBIP1 CTSG CUL9 CXCL12 CXXC1 CYBA CYP3A4 CYP51A1 DAB2IP DACH1 DCN DDB2 DDIT3 DDX24 DHX8 DICER1 DIO2 DKK1 DMD DNASE1L3 DNTTIP1 DPYSL3 DSC2 DSCAML1 DUOX2 DUSP1 DUSP14 DYNLL1 DYNLRB1 DYSF E2F2 E2F5 EBF2 EBF4 ECSIT EDN1 EGF EGFR EGR1 EGR2 EHF EIF2AK3 EIF2S1 EIF4E EIF4EBP2 EIF4G2 ELAC2 ELAVL1 ELK1 ELK3 EN1 ENPP2 EP300 EPAS1 EPCAM EPGN EPHB1 ERBB2 ERBIN ERCC1 ERF ESR1 ESR2 ETS1 ETS2 ETV1 ETV5 EXOSC10 F2 F2R F3 FADD FAM3B FAS FASLG FBXL12 FBXO25 FGF1 FGF10 FGF13 FGF14 FGF2 FGF21 FGF3 FGF4 FGFR4 FH FKBP1A FKBPL FMR1 FOS FOSB FOSL1 FOXA3 FOXC1 FOXD1 FOXG1 FOXL2 FOXN2 FOXO3 FOXO4 FRS2 FSHB FUS FXYD1 GAB2 GABRG2 GAD1 GADD45A GALR2 GAS2L3 GAST GATA1 GBP2 GBX2 GCG GCLC GCLM GDF10 GDF2 GFI1 GH1 GIP GNA14 GNAQ GNRH1 GPD1 GPER1 GPHA2 GPHB5 GRAP GRB10 GRP GSDMB GSK3B GSR GTF2I GTF3A H3C14 HAS2 HDAC1 HDAC3 HDAC4 HDAC7 HGF HIF1A HLX HMGA1 HMGN1 HMOX1 HNF1A HNF4G HNRNPAB HOMER3 HOOK3 HOXA1 HOXA10 HOXA3 HOXA5 HOXB4 HOXC6 HOXC8 HPGD HRAS HSPG2 HTT ICMT ID1 ID2 ID3 IDO1 IFI16 IFNA2 IFNA4 IFNAR1 IFNB1 IFNG IFT88 IGF1 IGF2 IGF2BP1 IGFBP3 IGFBP7 IKBKB IKBKG IL10 IL10RA IL11RA IL13 IL17A IL17B IL1A IL1B IL1RN IL27 IL3 IL36A IL4 IL6 ING2 ING3 ING5 INHA INHBE INS INSIG1 INSR IPMK IRAK4 IRF2 IRF6 IRF8 ISL2 ITGA4 ITGA5 ITGAV ITGB1 ITGB3 ITK JADE1 JAK1 JAK2 JUNB KAT2B KAT5 KCNE3 KCNK9 KCNN4 KHDRBS2 KHK KIF3A KIFAP3 KIFC1 KLB KLF1 KLF11 KLF2 KLF4 KLF6 KLF7 KMT2C KMT2D KMT5A KRAS L1CAM L3MBTL1 LAMA1 LATS1 LATS2 LCN2 LCOR LDB1 LDHA LEP LIPE LMNB1 LMO2 LRP6 LTA LTB4R MAFF MAGEA4 MAP2K1 MAP2K2 MAP2K4 MAP2K5 MAP2K7 MAP3K1 MAPK1 MAPK3 MAPK7 MAPK8IP2 MAPK9 MAPKAPK2 MBNL3 MECOM MED13 MEF2C MET MFSD2A MIA MLLT11 MLX MMP1 MMP14 MMP2 MMP9 MMUT MPL MRTFA MRTFB MST1 MTA2 MTBP MTF1 MTNR1A MTNR1B MTPN MUC4 MXD4 MYD88 N4BP1 NAPB NASP NCF1 NCOA1 NCOA2 NCOR1 NCOR2 NDUFA13 NECTIN3 NEDD9 NELFA NELFB NF2 NFAT5 NFATC2 NFATC3 NFE2 NFE2L2 NFKB1 NFKB2 NFKBIA NFYA NGF NGFR NKX2-1 NKX3-1 NMB NMU NOTCH3 NPPB NPS NPVF NR1D2 NR1H2 NR1H3 NR1H4 NR1I2 NR1I3 NR2E3 NR3C1 NR3C2 NR4A1 NR5A2 NRAS NRF1 NRG1 NSA2 NSF NTRK1 NUMBL NYX OAZ1 OMG OSM P2RY2 PAK6 PARP9 PAX7 PAX8 PBX1 PBX2 PCBP4 PCLAF PCSK9 PDE6H PDE8A PDLIM2 PDPN PDX1 PEX2 PGAM1 PGF PGR PHEX PIAS2 PIK3C3 PIK3CA PIKFYVE PLA2G2D PLAT PLCG1 PLK2 PLK4 PML POLDIP3 POMC POR POU4F1 POU4F3 PPARA PPARD PPARG PPARGC1A PPIE PPP3CB PPRC1 PPY PRAME PRCC PRDM8 PRKAA1 PRKAG3 PRKCD PRKCE PRKCQ PRKDC PRKG1 PRL PROM1 PSEN2 PSMB11 PTBP1 PTGER1 PTGFR PTGS1 PTH PTHLH PTK2 PTPN1 PTPN3 PTPRE PTPRJ PTX3 PURA RAB27A RAB5B RAF1 RALA RAMP3 RARA RASGRF1 RASSF6 RB1CC1 RBM3 RECK REL RELA RELN RETN RFXANK RHO RHOA RHOC RIC8B RLIM RNF126 ROCK2 ROR1 RORC RPL22 RPS6KA4 RPTOR RRP1B RUNX1 RUNX2 RUVBL1 RXRA RXRB RYR3 S100A8 S100A9 SALL2 SAMSN1 SART1 SAT1 SATB1 SBDS SCAP SCML2 SCN7A SCUBE3 SENP2 SETD2 SFN SFTPA1 SH3BP2 SH3TC2 SHOX SIRT1 SIRT2 SKI SKIL SKP2 SLC16A2 SLC1A2 SLC1A5 SLC25A13 SLC2A1 SLC2A12 SLC30A9 SLC9A6 SMAD1 SMAD2 SMAD3 SMARCA2 SMARCA4 SMARCB1 SMC1B SMC3 SMG6 SNAI1 SNCA SOCS6 SOD1 SOD2 SOX10 SOX4 SP1 SP100 SP3 SP4 SPARC SPHK2 SPIB SPP1 SPTAN1 SQSTM1 SRC SRD5A1 SRD5A2 SREBF1 SREBF2 SRF SRRM1 SRSF10 SS18 STAT5B STAT6 STOX1 STUB1 STXBP1 STXBP2 SUB1 SUMO1 SV2A SYN1 SYN2 TAB1 TAC1 TAF4 TAF6 TAGLN TAL1 TAPBP TAT TAX1BP3 TBP TCL1A TDO2 TFAP2A TFAP2C TFAP4 TFPI2 TGFA TGFB1 TGFB1I1 TGFB2 TGFB3 TGFBR2 TGFBR3 TH THPO THSD4 TIMP1 TIMP3 TLE1 TLR3 TLR4 TLR7 TNF TNFAIP2 TNFSF11 TNRC6A TOP3A TOPBP1 TP53 TP73 TREM1 TRIB2 TRIM29 TRIM33 TRIP11 TRPV1 TRRAP TSC2 TSHZ3 TSPYL2 TWIST1 TWIST2 TXN TXNDC5 TXNRD1 UBE2E1 UBE2I UBE2V1 UCHL1 UCP1 USF1 USF2 USP42 VCAM1 VCAN VEGFA VIP VLDLR VTN WDR13 WDTC1 WNT1 WT1 YAP1 ZBTB16 ZBTB17 ZBTB20 ZBTB49 ZBTB5 ZBTB7A ZBTB7C ZBTB8A ZC3H12C ZDHHC7 ZEB1 ZFPM1 ZMPSTE24 ZNF433 ZNF496
